Paper: PMC7803495
Gene lists read by software from the paper's tables and supplementary files (Rummagene). Names were converted to human gene symbols, whatever the organism studied; row order is not kept.

Column: aging-12-202361-s006.docx-0-ID
Caption: V pathways were enriched in the set of 205 regulated proteins (Figure 4B and **Supplementary Table 7**)
Genes (69): ACIN1, ACTN1, ACTR8, ADAM10, AGA, ALDH3B1, ARSA, ARSB, ASAH1, CALR, CD59, CDK1, CEP131, CFD, CFP, CLEC12A, COPG2, CPNE3, CST3, DNM1L, DOCK2, EDEM3, GUSB, HNRNPL, ILK, LAMP2, LMNA, LMNB1, MGST1, MOGS, MPO, NBAS, NBEAL2, NCAPG, NUMA1, PARVB, PLEC, RAB27B, RAB37, RAD23B, RB1, RCN1, RSU1, SCCPDH, SF3B1, SLC27A2, SNIP1, SPTAN1, SRRM1, SRSF11, STK11IP, STK24, STMN1, STX18, SUMF2, TJP2, TMT1A, TPR, TSPAN14, TUBA1B, TUBA1C, TUBA4A, TUBB, TUBB2B, VCL, VDAC1, VPS35L, VWF, XPC

Column: aging-12-202361-s009.xlsx-Phosphoproteome_dataset_5_VV-Unnamed_55
Caption: in at least five patients in each of these two groups (Figure 3A and **Supplementary File 2**)
Genes (1469): AAAS, AAK1, AATF, ABCF1, ABI1, ABRAXAS1, ACACA, ACD, ACIN1, ACLY, ACSL5, ACSS2, ACTL6A, ACTR10, ADAM17, ADD1, ADD3, ADNP, AEBP2, AFF1, AFF4, AGFG1, AGGF1, AHCTF1, AHNAK, AIF1, AIFM1, AKAP11, AKAP13, AKAP17A, AKAP8, AKNA, AKT1S1, ALDOA, ALG3, ALKBH5, ALS2, AMPD2, ANKHD1, ANKLE2, ANKRD11, ANKRD17, ANKRD27, ANKRD54, ANKS1A, ANLN, ANXA1, AP1M1, AP3B1, AP3D1, APBB1IP, API5, APIP, APOBR, ARFGAP2, ARFGEF2, ARFIP1, ARGLU1, ARHGAP1, ARHGAP12, ARHGAP15, ARHGAP17, ARHGAP25, ARHGAP27, ARHGAP30, ARHGAP35, ARHGAP4, ARHGAP45, ARHGAP9, ARHGEF11, ARHGEF2, ARHGEF6, ARHGEF7, ARID1A, ARID1B, ARID3A, ARID4B, ARID5A, ARK2N, ARL3, ARL6IP4, ARMC10, ARPP19, ARRB1, ASAP1, ASH2L, ASXL2, ATAD2, ATAD2B, ATF2, ATF7, ATF7IP, ATG2B, ATL1, ATL2, ATL3, ATN1, ATP11A, ATP11B, ATP13A1, ATP13A3, ATP2B1, ATP6V0A2, ATP8A1, ATRIP, ATRX, ATXN2L, BABAM1, BACC1, BAD, BAG3, BAG6, BAP1, BAZ1A, BAZ1B, BBX, BCKDHA, BCL10, BCL11A, BCL2L13, BCL7B, BCL7C, BCL9L, BCLAF1, BCLAF3, BCOR, BET1L, BICD2, BIN1, BIN2, BLOC1S3, BNIP2, BNIP3L, BOD1L1, BPTF, BRAF, BRAT1, BRD2, BRD3, BRD4, BRD7, BRD8, BRD9, BRF1, BRI3BP, BRPF1, BRPF3, BSG, BUD13, C16orf54, C1orf35, C2CD2L, C2CD5, C9orf78, CABIN1, CAD, CAMK2G, CAMKK2, CAMSAP1, CANX, CAP1, CAPZB, CARD9, CARHSP1, CASC3, CASP2, CAST, CBFB, CBX1, CBX3, CBX4, CBX8, CCAR2, CCDC137, CCDC167, CCDC6, CCDC61, CCDC86, CCDC88B, CCDC9, CCM2, CCNH, CCNK, CCNL1, CCNL2, CCNY, CCNYL1, CD244, CD2AP, CD2BP2, CD33, CD44, CD74, CD99, CDC23, CDC42EP4, CDC5L, CDCA7L, CDK1, CDK11A, CDK11B, CDK12, CDK13, CDK17, CDK7, CDKN2AIP, CDS2, CDYL, CEBPD, CEBPE, CELF1, CENPA, CENPC, CENPO, CEP128, CEP131, CEP135, CEP170, CEP250, CEP350, CEP43, CEP68, CEP95, CERS4, CETN2, CFL1, CHAF1A, CHAF1B, CHAMP1, CHD1, CHD2, CHD3, CHD4, CHD8, CHD9, CHERP, CIAPIN1, CIC, CIT, CLASP1, CLASP2, CLASRP, CLCC1, CLCN7, CLIP1, CLIP2, CLK1, CLK2, CLK3, CLK4, CLN3, CLN6, CLNS1A, CLTC, CMTM7, CNBP, CNNM4, CNOT12, CNOT2, CNP, COIL, COPA, COPE, CORO7, CPD, CPSF1, CSTF3, CTDSPL2, CTNNBL1, CTPS1, CTR9, CUL4A, CUX1, CWC22, CYBA, CYLD, CYSLTR1, DACH1, DAXX, DBN1, DBNL, DBR1, DCAF1, DCAF8, DCP1A, DCP1B, DCUN1D5, DDB2, DDX17, DDX20, DDX21, DDX23, DDX24, DDX41, DDX42, DDX5, DDX50, DDX54, DDX55, DEF6, DENND1A, DENND4A, DENND4C, DENND5A, DEPTOR, DGCR8, DGKZ, DHCR7, DHX16, DIDO1, DIP2B, DKC1, DLGAP4, DMTN, DMXL2, DNAJB6, DNAJC1, DNAJC17, DNAJC2, DNAJC5, DNM1, DNMT1, DNPH1, DNTTIP1, DNTTIP2, DOCK10, DOCK11, DOCK2, DOCK5, DOCK8, DOK1, DOK3, DOT1L, DPM1, DROSHA, DSN1, DSTN, DTNBP1, DUS3L, DYNC1H1, DYNC1LI1, EAF1, EAPP, EBAG9, EDC3, EEF1B2, EEF1D, EEF2, EEF2K, EEPD1, EFHD2, EHBP1, EHBP1L1, EI24, EIF2A, EIF2B5, EIF2S2, EIF3A, EIF3B, EIF3F, EIF3G, EIF3J, EIF4A3, EIF4B, EIF4EBP1, EIF4EBP2, EIF4EBP3, EIF4ENIF1, EIF4G1, EIF4G2, EIF4G3, EIF5B, ELAC2, ELF1, ELF4, ELL, ELOA, EMD, EML3, EML4, EMSY, ENO1, ENSA, ENTR1, EP400, EPB41, EPB41L2, EPB41L3, EPRS1, EPS15, EPS15L1, ERCC5, ERCC6, ERF, ESCO2, ESF1, ESS2, ESYT1, ESYT2, ETV6, EVI2B, EVL, EXOC1, EZH2, F11R, FAM117B, FAM174C, FAM177A1, FAM53B, FAM53C, FAM76B, FBXL20, FBXO38, FBXO4, FCER1G, FCHO1, FCHO2, FHOD1, FIP1L1, FKBP15, FKBP8, FLCN, FLNA, FLT3, FMNL1, FNBP1, FNBP1L, FNBP4, FOSL2, FOXJ2, FOXJ3, FOXK1, FOXK2, FOXN3, FOXP1, FOXP4, FRA10AC1, FRY, FRYL, FTSJ3, FUNDC2, FXR1, FXR2, FYB1, G3BP1, G3BP2, GAB3, GAPVD1, GATAD2A, GATAD2B, GBF1, GFI1, GFPT1, GIGYF1, GIGYF2, GIT1, GLI4, GLYR1, GMIP, GNG5, GNL1, GOLGA4, GORASP1, GPALPP1, GPATCH1, GPATCH2, GPATCH8, GPS1, GPSM3, GRAMD4, GRAP2, GRK2, GSE1, GTF2F1, GTF2I, GTF3C1, GTF3C2, GTF3C3, GTSE1, GYS1, H1-10, H1-2, H1-3, H1-4, H1-5, H4C1, HARS2, HASPIN, HAT1, HBP1, HCLS1, HDAC1, HDAC2, HDAC4, HDAC7, HDGF, HDGFL2, HECA, HELZ, HERC1, HIRIP3, HLA-A, HMG20A, HMGA1, HMGB1, HMGCR, HMGN1, HMGXB4, HNRNPA1, HNRNPA2B1, HNRNPA3, HNRNPC, HNRNPD, HNRNPK, HNRNPL, HNRNPM, HNRNPU, HNRNPUL1, HNRNPUL2, HOMER3, HP1BP3, HS1BP3, HSF1, HSH2D, HSP90AA1, HSP90AB1, HSPB1, HSPD1, HSPH1, HTATSF1, HTT, HUWE1, ICAM3, ICE1, IFI16, IGF2BP1, IGF2BP2, IGF2R, IKBKG, IKZF1, IL16, IL1RAP, ILF3, ILKAP, IMPDH2, INCENP, ING5, INO80B, INPP5D, INTS3, INTS6, IPCEF1, IQGAP1, IQGAP2, IRAG2, IRF2BP1, IRF2BP2, IRF2BPL, IRF8, IRS2, ISL2, ITGA4, ITPR1, ITPRID2, IWS1, JDP2, JMJD1C, JPT1, JRKL, JUNB, JUND, KANK1, KANSL1, KANSL2, KANSL3, KAT5, KAT6A, KAT6B, KAT7, KAT8, KATNA1, KBTBD11, KCTD12, KDM1B, KDM2A, KDM2B, KDM3B, KDM5B, KDM5C, KHDRBS1, KHSRP, KIAA0319L, KIAA0930, KIAA1143, KIDINS220, KIF4A, KIZ, KLC1, KLC2, KLC4, KLF2, KLF3, KLHDC4, KMT2A, KMT2B, KMT2C, KMT2D, KMT2E, KNL1, KRI1, KRR1, LARP1, LARP1B, LARP4B, LARP7, LAS1L, LASP1, LAT, LAT2, LBR, LCP1, LEMD2, LEO1, LIG1, LILRB3, LILRB4, LIMD1, LIMD2, LIN37, LIN54, LMNA, LMNB1, LMNB2, LNPEP, LRCH1, LRCH3, LRCH4, LRRFIP1, LRRFIP2, LRWD1, LSM14A, LSP1, LST1, LTB4R, LUC7L, LUC7L2, LUZP1, LY75, LYL1, LYN, LYST, LZTS2, M6PR, MACF1, MACROH2A1, MAF1, MAP1S, MAP2K2, MAP3K11, MAP3K2, MAP3K20, MAP3K5, MAP3K7, MAP3K8, MAP4, MAP4K1, MAP4K4, MAP7D1, MAP7D3, MAPK1, MAPK14, MAPK1IP1L, MAPK9, MAPKAP1, MARCKS, MARCKSL1, MARF1, MARK3, MAST2, MAST3, MATR3, MAX, MBD3, MBP, MCM2, MCM3AP, MCMBP, MCRIP1, MCRIP2, MDC1, MECP2, MED1, MED13, MED14, MED19, MED24, MEF2A, MEF2D, MEFV, MEIS1, MELK, MEN1, MEPCE, METTL1, METTL16, MFAP1, MFF, MGA, MIB2, MICAL1, MIDEAS, MIEF1, MIER1, MIIP, MINK1, MKI67, MLLT1, MLLT10, MON1B, MORC2, MORC3, MPHOSPH10, MPHOSPH8, MPRIP, MPST, MRTFA, MS4A1, MSH6, MSL1, MSL3, MTA1, MTDH, MTFR1L, MTMR3, MTOR, MVD, MYCBP2, MYEF2, MYH9, MYO18A, MYO1G, MYO9B, MYSM1, NAB1, NAB2, NACA, NADK, NAP1L4, NBEAL2, NCAPH2, NCBP1, NCBP3, NCK1, NCOA3, NCOA5, NCOA7, NCOR1, NCOR2, NDRG1, NDRG2, NDRG3, NDUFV3, NEK1, NEK6, NEK7, NEK9, NELFB, NELFE, NEMF, NF1, NFIC, NFRKB, NFYA, NHERF1, NIBAN1, NIBAN2, NIFK, NIPBL, NKAP, NKRF, NKTR, NMD3, NMT1, NOB1, NOC2L, NOL8, NOLC1, NOP2, NOP56, NOP58, NPM1, NR3C1, NRBP1, NRDC, NSD1, NSD3, NSFL1C, NSUN2, NUCKS1, NUCLEOLIN, NUFIP2, NUMA1, NUMB, NUP107, NUP153, NUP214, NUP88, NUP98, OGFR, OSBP, OSBPL11, OSBPL3, OSBPL7, OSBPL8, OSTM1, OTUD4, OTUD5, OXR1, P2RY8, PA2G4, PABIR1, PABIR2, PAK1, PAK2, PAK4, PALM2AKAP2, PANK2, PAPOLA, PAPOLG, PARN, PARP1, PATL1, PAXBP1, PAXX, PBDC1, PBRM1, PBX2, PBXIP1, PCBP1, PCF11, PCGF6, PCIF1, PCM1, PCYT1A, PCYT1B, PDAP1, PDCD4, PDCD5, PDE3B, PDE7A, PDHA1, PDLIM2, PDS5A, PDS5B, PEA15, PELP1, PFAS, PFKL, PGAM1, PGM2, PGM2L1, PGRMC1, PGRMC2, PHACTR2, PHACTR4, PHC2, PHC3, PHF10, PHF14, PHF2, PHF3, PHF6, PHF8, PHIP, PHKA2, PHKB, PHRF1, PI4K2A, PI4KA, PI4KB, PIAS1, PIEZO1, PIK3AP1, PIP4P2, PITPNM1, PKMYT1, PKN1, PLA2G4A, PLCB2, PLEC, PLEKHA2, PLEKHF2, PLEKHO2, PLXDC2, PML, PNISR, PNKP, PNN, POGZ, POLA2, POLD3, POLDIP3, POLR1F, POLR2A, POM121, POM121C, PPAN, PPHLN1, PPIB, PPIG, PPIP5K2, PPP1CC, PPP1R10, PPP1R11, PPP1R12A, PPP1R12C, PPP1R18, PPP1R3D, PPP1R7, PPP1R9B, PPP2R5A, PPP2R5D, PPP3CB, PPP4R3A, PPP6R1, PPP6R2, PPP6R3, PRAM1, PRCC, PRDM2, PRKAA1, PRKAB1, PRKAR1A, PRKAR2A, PRKAR2B, PRKCB, PRKCD, PRKCQ, PRKD2, PRKRA, PRP4K, PRPF3, PRPF31, PRPF38A, PRPF38B, PRPF40A, PRPF40B, PRR12, PRRC2A, PRRC2B, PRRC2C, PSD4, PSEN1, PSIP1, PSMA3, PSMD1, PSMF1, PSTPIP1, PTDSS1, PTDSS2, PTK2B, PTMA, PTOV1, PTPN1, PTPN12, PTPN2, PTPN6, PTPN7, PTPRC, PUM1, PUM2, PURB, PWWP2A, RAB11FIP1, RAB3GAP1, RAB7A, RABEP1, RABGEF1, RABL6, RAF1, RALBP1, RALGAPA1, RALGAPA2, RALGPS2, RALY, RAN, RANBP2, RANBP3, RAP1GAP2, RAPGEF1, RAPGEF6, RASA3, RASAL3, RASGRP2, RASSF1, RAVER1, RB1, RBBP5, RBBP6, RBL2, RBM10, RBM12B, RBM14, RBM15, RBM15B, RBM17, RBM23, RBM25, RBM26, RBM27, RBM33, RBM34, RBM39, RBM5, RBM6, RBM7, RBM8A, RBMX, RBMXL1, RCC1, RCHY1, RCOR1, RCOR3, RCSD1, REEP3, REEP4, REPS1, RERE, RETREG2, RETREG3, RFC1, RFFL, RFLNB, RFX7, RGS10, RGS14, RGS19, RHBDD1, RHBDF2, RIC8A, RICTOR, RIF1, RILP, RIN1, RIOK2, RIPK1, RIPK3, RIPOR2, RLIM, RMDN3, RMI1, RNF113A, RNF169, RNF20, RNF216, RNF31, RNF4, RNH1, RNPC3, RNPEP, RNPS1, ROCK1, RP2, RPAP3, RPL12, RPL14, RPL18A, RPL23A, RPL4, RPLP1, RPRD1B, RPRD2, RPS2, RPS27, RPS6, RPS6KA1, RPS6KA3, RPS6KA4, RPS6KA5, RPS6KB1, RPS6KC1, RPTOR, RRAGC, RREB1, RRP1B, RRP36, RRP8, RSBN1, RSF1, RSL1D1, RSRC2, RTN4, RUNX1, RUNX2, RUNX3, RYBP, S100A9, SACK1H, SAFB, SAFB2, SAMHD1, SAMSN1, SAP130, SAP30, SAP30BP, SART1, SART3, SASH3, SBNO1, SCAF1, SCAF11, SCAMP3, SCAP, SCLY, SCML2, SCRIB, SDAD1, SDCCAG8, SEC16A, SEC22B, SEC31A, SEC61B, SELPLG, SENP2, SENP3, SENP7, SEPTIN9, SERBP1, SERINC1, SET, SETD1A, SETD1B, SETD2, SETX, SF1, SF3B1, SF3B2, SFSWAP, SFT2D1, SFT2D2, SGPP1, SGTA, SH2D3C, SH3BP1, SH3BP2, SH3BP5L, SH3GL1, SH3KBP1, SHC1, SIK3, SIN3A, SIPA1, SIPA1L1, SKI, SKIC2, SKP1, SLAIN2, SLBP, SLC12A6, SLC16A1, SLC20A1, SLC20A2, SLC23A2, SLC25A46, SLC2A1, SLC35A5, SLC35H1, SLC38A1, SLC39A7, SLC43A3, SLC4A7, SLC66A2, SLC9A1, SLF2, SLIRP, SLK, SLTM, SLU7, SLX4, SMARCA2, SMARCA4, SMARCA5, SMARCAD1, SMARCC1, SMARCC2, SMC4, SMC5, SMCR8, SMG1, SMG9, SMIM1, SMN1, SMPD4, SNAP23, SNIP1, SNRNP200, SNRNP70, SNTB1, SNW1, SNX1, SNX17, SNX2, SON, SOS2, SP100, SP110, SPAG9, SPEN, SPINDOC, SPN, SPTAN1, SPTBN1, SQSTM1, SRC, SRCAP, SRP72, SRPK2, SRRM1, SRRM2, SRRT, SRSF1, SRSF10, SRSF11, SRSF2, SRSF3, SRSF4, SRSF6, SRSF7, SRSF9, SSB, SSBP3, SSH2, SSH3, SSR1, SSRP1, STAG1, STARD3NL, STAU2, STIM1, STK10, STK11IP, STK24, STK26, STMN1, STRIP1, STT3B, STUB1, STX7, STXBP5, SUDS3, SUGP2, SUMO1, SUN2, SUPT20H, SUPT5H, SUPT6H, SURF6, SUZ12, SVIL, SYAP1, SYK, SYMPK, SYNJ1, SYNRG, SZRD1, TACC3, TAF12, TAF3, TAF6, TAF7, TAF9, TAGLN2, TALDO1, TANK, TAOK1, TAOK3, TASOR, TASOR2, TBC1D1, TBC1D10B, TBC1D10C, TBC1D15, TBC1D22A, TBC1D5, TBC1D9B, TCEA1, TCEAL3, TCF20, TCOF1, TEX2, TFAM, TFEB, TFIP11, TGOLN2, THOC2, THOC5, THRAP3, THUMPD1, TJAP1, TLE3, TLE4, TLK2, TLR6, TMEM123, TMEM154, TMEM179B, TMEM201, TMEM230, TMEM40, TMPO, TMSB4X, TMX1, TNIK, TNRC18, TNS3, TOB2, TOMM22, TOMM70, TOP1, TOP2A, TOP2B, TOPORS, TOR1AIP1, TOR4A, TOX4, TP53BP1, TP53I11, TPD52, TPD52L2, TPI1, TPR, TRA2A, TRA2B, TRAF2, TRAPPC10, TRERF1, TRIM24, TRIM25, TRIM28, TRIM33, TRIP10, TRIP12, TRPV2, TRRAP, TSC22D4, TSLIG2, TSNAX, TTC33, TTC7A, TUT7, U2AF1, U2AF2, U2SURP, UBA1, UBAP2L, UBE2J1, UBE2O, UBE4B, UBN1, UBR4, UBR5, UBTF, UBXN7, UHRF1, UIMC1, ULK1, UNCX, UNG, UPF3B, URI1, USP10, USP14, USP15, USP20, USP24, USP34, USP39, USP4, USP8, UTP14A, UTP18, UTP3, VAMP8, VAPA, VASP, VCP, VCPIP1, VDAC1, VIM, VIRMA, VPS13B, VPS13D, VPS26B, VPS4B, VRK3, VSIR, WAC, WAPL, WARS1, WASHC2C, WBP11, WDR20, WDR24, WDR33, WDR37, WDR4, WDR43, WDR44, WDR77, WIPF1, WIZ, WNK1, WRAP53, WRNIP1, XRCC1, XRN1, XRN2, YBX1, YJU2, YJU2B, YTHDC1, ZBTB21, ZBTB34, ZBTB7A, ZC3H11A, ZC3H13, ZC3H14, ZC3H18, ZC3H4, ZC3HAV1, ZC3HC1, ZCCHC17, ZCCHC8, ZCRB1, ZDHHC5, ZEB2, ZFAND5, ZFC3H1, ZFP36L2, ZFP91, ZFR, ZFYVE19, ZFYVE26, ZMYM3, ZMYM4, ZMYND8, ZNF148, ZNF174, ZNF185, ZNF22, ZNF276, ZNF316, ZNF318, ZNF326, ZNF362, ZNF446, ZNF521, ZNF592, ZNF609, ZNF618, ZNF638, ZNF687, ZNF740, ZNF768, ZNHIT6, ZNRF2, ZRANB2, ZYX, ZZEF1

Column: aging-12-202361-s011.xlsx-Phosphoproteome_dataset_5_VV-Unnamed_70
Caption: were quantified in at least five patients in each group (Supplementary Figure 1B and **Supplementary File 4**)
Genes (1874): AAAS, AAGAB, AAK1, AASDH, AATF, ABCF1, ABI1, ABLIM1, ABR, ABRAXAS1, ACACA, ACAP1, ACAP2, ACD, ACIN1, ACLY, ACSL5, ACSS2, ACTL6A, ACTR10, ACTR2, ADAM10, ADAM17, ADD1, ADD3, ADNP, ADSL, AEBP2, AFF1, AFF4, AGAP2, AGFG1, AGGF1, AGPS, AHCTF1, AHNAK, AIF1, AIFM1, AKAP11, AKAP13, AKAP17A, AKAP8, AKNA, AKT1S1, ALAD, ALDOA, ALG3, ALKBH5, ALS2, AMPD2, ANK1, ANKHD1, ANKLE2, ANKRD11, ANKRD12, ANKRD13D, ANKRD17, ANKRD27, ANKRD54, ANKS1A, ANKZF1, ANLN, ANXA1, AP1M1, AP3B1, AP3D1, APBB1IP, APC, API5, APIP, APOBR, ARAP3, ARFGAP1, ARFGAP2, ARFGEF1, ARFGEF2, ARFIP1, ARGLU1, ARHGAP1, ARHGAP12, ARHGAP15, ARHGAP17, ARHGAP19, ARHGAP25, ARHGAP27, ARHGAP30, ARHGAP35, ARHGAP4, ARHGAP45, ARHGAP9, ARHGEF11, ARHGEF18, ARHGEF2, ARHGEF6, ARHGEF7, ARID1A, ARID1B, ARID3A, ARID4A, ARID4B, ARID5B, ARK2N, ARL3, ARL6IP4, ARL6IP6, ARMC10, ARPC1B, ARPP19, ARRB1, ASAP1, ASF1A, ASH2L, ASXL2, ATAD1, ATAD2, ATAD2B, ATF2, ATF7, ATF7IP, ATG2B, ATG9A, ATL1, ATL2, ATL3, ATN1, ATP11A, ATP11B, ATP13A1, ATP13A3, ATP2A2, ATP2B1, ATP6V0A2, ATP8A1, ATRIP, ATRX, ATXN2, ATXN2L, BABAM1, BACC1, BAD, BAG3, BAG6, BAP1, BAZ1A, BAZ1B, BAZ2A, BBX, BCAS3, BCKDHA, BCKDK, BCL10, BCL11A, BCL2L13, BCL7B, BCL7C, BCL9L, BCLAF1, BCLAF3, BCOR, BCORL1, BCR, BET1, BET1L, BICD2, BIN1, BIN2, BLOC1S3, BLTP3A, BLTP3B, BMP2K, BNIP2, BNIP3L, BOD1L1, BPTF, BRAF, BRAP, BRAT1, BRCA1, BRD1, BRD2, BRD3, BRD4, BRD7, BRD8, BRD9, BRF1, BRI3BP, BRPF1, BRPF3, BSG, BUD13, BZW2, C16orf54, C19orf38, C1orf35, C2CD2L, C2CD5, C9orf78, CABIN1, CAD, CAMK2G, CAMKK2, CAMSAP1, CANX, CAP1, CAPZB, CARD9, CARHSP1, CARMIL2, CASC3, CASP2, CAST, CAT, CBFA2T3, CBFB, CBLL1, CBX1, CBX3, CBX4, CBX5, CBX8, CCAR2, CCDC137, CCDC167, CCDC6, CCDC61, CCDC82, CCDC86, CCDC88A, CCDC88B, CCDC9, CCM2, CCNH, CCNK, CCNL1, CCNL2, CCNY, CCNYL1, CCR1, CCS, CD244, CD2AP, CD2BP2, CD33, CD44, CD5, CD74, CD99, CDC23, CDC42EP3, CDC42EP4, CDC5L, CDCA5, CDCA7L, CDK1, CDK11A, CDK11B, CDK12, CDK13, CDK16, CDK17, CDK7, CDK9, CDKN2AIP, CDS2, CDYL, CEBPD, CEBPE, CELF1, CENPA, CENPC, CENPO, CEP128, CEP131, CEP135, CEP170, CEP192, CEP350, CEP43, CEP68, CEP95, CERS4, CETN2, CFL1, CHAF1A, CHAF1B, CHAMP1, CHCHD3, CHD1, CHD2, CHD3, CHD4, CHD8, CHD9, CHERP, CHP1, CIAPIN1, CIC, CIRSR, CIT, CIZ1, CLASP1, CLASP2, CLASRP, CLCN7, CLINT1, CLIP1, CLIP2, CLK1, CLK2, CLK3, CLK4, CLMN, CLN3, CLN6, CLNS1A, CLTC, CMTM7, CNBP, CNNM4, CNOT12, CNOT2, CNP, CNST, COIL, COPA, COPE, CORO7, CPD, CPNE3, CPSF1, CREB1, CRTC3, CSTF3, CTDP1, CTDSPL2, CTNNB1, CTNNBL1, CTNND1, CTPS1, CTPS2, CTR9, CTTN, CUL4A, CUX1, CWC22, CWC25, CXCR4, CXorf38, CYBA, CYLD, CYSLTR1, CYTH4, DACH1, DAPP1, DAXX, DBN1, DBNL, DBR1, DCAF1, DCAF6, DCAF8, DCK, DCLRE1C, DCP1A, DCP1B, DCUN1D5, DDA1, DDB2, DDHD1, DDX17, DDX20, DDX21, DDX23, DDX24, DDX39A, DDX39B, DDX3X, DDX41, DDX42, DDX46, DDX5, DDX50, DDX51, DDX54, DDX55, DEF6, DENND1A, DENND4A, DENND4B, DENND4C, DENND5A, DENR, DFFA, DGCR8, DGKZ, DHCR7, DHX16, DHX34, DIDO1, DIP2B, DKC1, DLGAP4, DMTN, DMXL2, DNAJB6, DNAJC1, DNAJC17, DNAJC2, DNAJC5, DNAJC9, DNM1L, DNMT1, DNPH1, DNTTIP1, DNTTIP2, DOCK10, DOCK11, DOCK2, DOCK5, DOCK7, DOCK8, DOK1, DOK3, DOP1B, DOT1L, DPM1, DPYSL3, DROSHA, DSN1, DSTN, DTNBP1, DUS3L, DYNC1H1, DYNC1LI1, EAF1, EAPP, EBAG9, EBF2, EDC3, EDC4, EEF1B2, EEF1D, EEF1G, EEF2, EEF2K, EEIG2, EEPD1, EFHD2, EFR3A, EHBP1, EHBP1L1, EI24, EIF2A, EIF2B5, EIF2S2, EIF3A, EIF3B, EIF3F, EIF3G, EIF3J, EIF4A3, EIF4B, EIF4EBP1, EIF4EBP2, EIF4EBP3, EIF4ENIF1, EIF4G1, EIF4G2, EIF4G3, EIF4H, EIF5B, ELAC2, ELAVL1, ELF1, ELF4, ELL, ELMO1, ELOA, EMD, EML3, EML4, EMSY, ENO1, ENSA, ENTR1, EP400, EPB41, EPB41L2, EPB41L3, EPN1, EPRS1, EPS15, EPS15L1, ERBIN, ERCC5, ERCC6, ERF, ESCO2, ESF1, ESS2, ESYT1, ESYT2, ETV6, EVI2B, EVI5, EVL, EXOC1, EXOSC2, EZH2, F11R, FAM117A, FAM117B, FAM174C, FAM177A1, FAM53B, FAM53C, FBL, FBXL20, FBXO38, FBXO4, FBXO41, FBXO42, FCER1G, FCHO1, FCHO2, FERMT3, FES, FGR, FHOD1, FIP1L1, FKBP15, FKBP8, FLCN, FLI1, FLNA, FLT3, FMNL1, FMNL2, FNBP1, FNBP1L, FNBP4, FOSL2, FOXJ2, FOXJ3, FOXK1, FOXK2, FOXN3, FOXO3, FOXP1, FOXP4, FRA10AC1, FRMD8, FRY, FRYL, FTSJ3, FUNDC2, FXR1, FXR2, FYB1, G3BP1, G3BP2, G6PD, GAB3, GABPA, GAPVD1, GATA2, GATAD2A, GATAD2B, GBF1, GFI1, GFPT1, GIGYF1, GIGYF2, GIT1, GLCCI1, GLI4, GLYR1, GMIP, GNG5, GNL1, GOLGA4, GOLGA5, GOLPH3, GORASP1, GP1BA, GP1BB, GPALPP1, GPATCH1, GPATCH2, GPATCH2L, GPATCH8, GPHN, GPS1, GPSM3, GRAMD1A, GRAMD4, GRAP2, GRIPAP1, GRK2, GRK6, GRWD1, GSE1, GSK3B, GTF2F1, GTF2I, GTF3C1, GTF3C2, GTF3C3, GTPBP1, GTPBP4, GTSE1, GYPA, GYS1, H1-10, H1-2, H1-3, H1-4, H1-5, H4C1, HACD3, HARS2, HASPIN, HAT1, HBA1, HBP1, HCFC1, HCLS1, HDAC1, HDAC2, HDAC4, HDAC7, HDGF, HDGFL2, HECA, HELZ, HERC1, HIRIP3, HLA-A, HLA-C, HMG20A, HMGA1, HMGB1, HMGB2, HMGCR, HMGN1, HMGXB4, HNRNPA1, HNRNPA2B1, HNRNPA3, HNRNPC, HNRNPD, HNRNPH3, HNRNPK, HNRNPL, HNRNPM, HNRNPU, HNRNPUL1, HNRNPUL2, HOMER3, HP1BP3, HS1BP3, HSF1, HSH2D, HSP90AA1, HSP90AB1, HSPB1, HSPD1, HSPH1, HTATSF1, HTT, HUWE1, HVCN1, HYCC1, HYCC2, ICAM3, ICE1, ID2, IFI16, IFNAR2, IGF2BP1, IGF2BP2, IGF2R, IKBKG, IKZF1, IL10RB, IL16, IL1RAP, ILF3, ILKAP, IMPDH2, INCENP, ING5, INO80, INO80B, INPP5D, INPPL1, INTS1, INTS12, INTS3, INTS6, IPCEF1, IQGAP1, IQGAP2, IRAG2, IRF2BP1, IRF2BP2, IRF2BPL, IRF8, IRS2, ISCU, ISL2, ITGA4, ITPR1, ITPRID2, ITSN2, IVNS1ABP, IWS1, JCAD, JDP2, JMJD1C, JPT1, JRKL, JUNB, JUND, KANK1, KANSL1, KANSL2, KANSL3, KAT5, KAT6A, KAT6B, KAT7, KAT8, KATNA1, KBTBD11, KCNA3, KCTD12, KDM1B, KDM2A, KDM2B, KDM3B, KDM4A, KDM5B, KDM5C, KHDRBS1, KHSRP, KIAA0319L, KIAA0753, KIAA0930, KIAA1143, KIDINS220, KIF13B, KIF4A, KIZ, KLC1, KLC2, KLC4, KLF13, KLF2, KLF3, KLHDC4, KMT2A, KMT2B, KMT2C, KMT2D, KMT2E, KNL1, KNOP1, KRI1, KRR1, KSR1, L3MBTL2, LARP1, LARP1B, LARP4B, LARP7, LAS1L, LASP1, LAT, LAT2, LATS1, LBR, LCOR, LCP1, LCP2, LEMD2, LEMD3, LEO1, LIG1, LILRB3, LILRB4, LIMA1, LIMD1, LIMD2, LIN37, LIN54, LIN9, LMNA, LMNB1, LMNB2, LMO7, LNPEP, LRCH1, LRCH3, LRCH4, LRIF1, LRRC41, LRRFIP1, LRRFIP2, LRWD1, LSM14A, LSP1, LST1, LTB4R, LUC7L, LUC7L2, LUZP1, LY75, LYL1, LYN, LYST, M6PR, MACF1, MACIR, MACROH2A1, MADD, MAF1, MAGED2, MAP1A, MAP1S, MAP2K2, MAP2K4, MAP3K11, MAP3K2, MAP3K20, MAP3K3, MAP3K4, MAP3K5, MAP3K7, MAP3K8, MAP4, MAP4K1, MAP4K4, MAP7D1, MAP7D3, MAPK12, MAPK14, MAPK1IP1L, MAPK9, MAPKAP1, MAPT, MARCKS, MARCKSL1, MARF1, MARK2, MARK3, MAST2, MAST3, MATR3, MAVS, MAX, MBD1, MBD3, MBIP, MBP, MCM2, MCM3AP, MCMBP, MCOLN2, MCRIP1, MCRIP2, MDC1, MDFIC, MECP2, MED1, MED13, MED14, MED19, MED24, MEF2A, MEF2C, MEF2D, MEFV, MEIS1, MELK, MEN1, MEPCE, METTL1, METTL14, METTL16, MEX3C, MFAP1, MFF, MGA, MIB2, MICAL1, MICAL3, MICALL1, MIDEAS, MIEF1, MIER1, MIIP, MINK1, MIS18BP1, MKI67, MLH1, MLLT1, MLLT10, MNAT1, MOB1A, MON1B, MORC2, MORC3, MPHOSPH10, MPHOSPH8, MPLKIP, MPRIP, MPST, MRC2, MRTFA, MS4A1, MSH6, MSL1, MSL3, MSN, MTA1, MTA2, MTDH, MTFR1L, MTM1, MTMR10, MTMR12, MTMR3, MTOR, MTSS2, MVD, MYCBP2, MYEF2, MYH9, MYO18A, MYO1G, MYO9B, MYSM1, N4BP1, NAB1, NAB2, NACA, NADK, NAGK, NAP1L4, NBEAL2, NBN, NCAPD3, NCAPG, NCAPH2, NCBP1, NCBP3, NCK1, NCOA1, NCOA3, NCOA5, NCOA7, NCOR1, NCOR2, NDE1, NDRG1, NDRG2, NDRG3, NDUFV3, NEK1, NEK4, NEK6, NEK7, NEK9, NELFA, NELFB, NELFE, NEMF, NF1, NF2, NFATC2, NFATC3, NFIC, NFIL3, NFRKB, NFYA, NGDN, NHERF1, NHSL2, NHSL3, NIBAN1, NIBAN2, NIFK, NIN, NIPBL, NKAP, NKRF, NKTR, NMD3, NMNAT1, NMT1, NOAZFP, NOB1, NOC2L, NOL8, NOLC1, NOP2, NOP56, NOP58, NPAT, NPM1, NR3C1, NRBP1, NRDC, NSD1, NSD3, NSFL1C, NSUN2, NUCKS1, NUCLEOLIN, NUF2, NUFIP2, NUMA1, NUMB, NUP107, NUP153, NUP205, NUP214, NUP88, NUP98, OFD1, OGFR, OSBP, OSBPL11, OSBPL1A, OSBPL3, OSBPL7, OSBPL8, OSTM1, OTUD4, OTUD5, OXR1, P2RY8, PA2G4, PABIR1, PABIR2, PACC1, PACS1, PACSIN2, PAG1, PAK1, PAK2, PAK4, PALM2AKAP2, PANK2, PAPOLA, PAPOLG, PARN, PARP1, PATL1, PAXBP1, PAXX, PBDC1, PBRM1, PBX2, PBXIP1, PCBP1, PCF11, PCGF6, PCIF1, PCM1, PCYT1A, PCYT1B, PDAP1, PDCD4, PDCD5, PDE3A, PDE3B, PDE4DIP, PDE7A, PDHA1, PDLIM2, PDS5A, PDS5B, PEA15, PEAK3, PELP1, PEX1, PFAS, PFKFB2, PFKFB3, PFKL, PFKP, PGAM1, PGK1, PGM2, PGM2L1, PGRMC1, PGRMC2, PHACTR2, PHACTR4, PHAX, PHC2, PHC3, PHF10, PHF12, PHF14, PHF2, PHF21A, PHF3, PHF6, PHF8, PHIP, PHKA2, PHKB, PHLDB1, PHRF1, PI4K2A, PI4KA, PI4KB, PIAS1, PIEZO1, PIK3AP1, PIK3C2A, PIP4P2, PITPNM1, PKMYT1, PKN1, PKN2, PLA2G4A, PLCB2, PLD1, PLEC, PLEKHA2, PLEKHF2, PLEKHG3, PLEKHM1, PLEKHO2, PLK1, PLXDC2, PLXNC1, PML, PNISR, PNKP, PNN, PNPLA6, POGZ, POLA2, POLD3, POLDIP3, POLR1F, POLR2A, POLR3C, POM121, POM121C, PPAN, PPFIA1, PPHLN1, PPIB, PPIG, PPIP5K2, PPP1CB, PPP1CC, PPP1R10, PPP1R11, PPP1R12A, PPP1R12C, PPP1R18, PPP1R3D, PPP1R7, PPP1R9B, PPP2R5A, PPP2R5C, PPP2R5D, PPP3CB, PPP4R2, PPP4R3A, PPP6R1, PPP6R2, PPP6R3, PRAM1, PRCC, PRDM2, PRIMPOL, PRKAA1, PRKAB1, PRKAR1A, PRKAR2A, PRKAR2B, PRKCB, PRKCD, PRKCQ, PRKD2, PRKD3, PRKDC, PRKRA, PROSER2, PRP4K, PRPF3, PRPF31, PRPF38A, PRPF38B, PRPF40A, PRPF40B, PRPF6, PRR12, PRRC2A, PRRC2B, PRRC2C, PSD4, PSEN1, PSIP1, PSMA3, PSMD1, PSMD11, PSMD2, PSMF1, PSTPIP1, PTDSS1, PTDSS2, PTK2B, PTMA, PTOV1, PTPN1, PTPN12, PTPN2, PTPN6, PTPN7, PTPRC, PTPRJ, PUM1, PUM2, PURB, PWP1, PWWP2A, PXN, R3HDM1, RAB10, RAB11FIP1, RAB3GAP1, RAB44, RAB6A, RAB7A, RABEP1, RABEP2, RABGEF1, RABL6, RAD51AP1, RAF1, RALBP1, RALGAPA1, RALGAPA2, RALGPS2, RALY, RAN, RANBP10, RANBP2, RANBP3, RANBP9, RAP1GAP2, RAPGEF1, RAPGEF2, RAPGEF6, RASA3, RASAL3, RASGRP2, RASSF1, RAVER1, RB1, RBBP5, RBBP6, RBL1, RBL2, RBM10, RBM12B, RBM14, RBM15, RBM15B, RBM17, RBM23, RBM25, RBM26, RBM27, RBM33, RBM34, RBM39, RBM5, RBM6, RBM7, RBM8A, RBMX, RBMXL1, RBSN, RCC1, RCHY1, RCOR1, RCOR3, RCSD1, RECQL5, REEP3, REEP4, REPS1, RERE, RETREG2, RETREG3, RFC1, RFFL, RFLNB, RFTN1, RFX7, RGS10, RGS14, RGS19, RHBDD1, RHBDF2, RIC1, RIC8A, RICTOR, RIF1, RILP, RILPL2, RIN1, RIOK2, RIPK1, RIPK3, RIPOR1, RIPOR2, RLF, RLIM, RMDN3, RMI1, RNF113A, RNF169, RNF20, RNF25, RNF31, RNF4, RNF8, RNH1, RNPC3, RNPEP, RNPS1, ROCK1, RP2, RPAP1, RPAP3, RPL12, RPL13, RPL14, RPL15, RPL17, RPL18A, RPL23A, RPL30, RPL4, RPLP1, RPP30, RPRD1B, RPRD2, RPS2, RPS27, RPS28, RPS6, RPS6KA1, RPS6KA3, RPS6KA4, RPS6KA5, RPS6KB1, RPS6KC1, RPTOR, RRAGC, RREB1, RRP1B, RRP36, RRP8, RSBN1, RSF1, RSL1D1, RSRC2, RTN4, RUNX1, RUNX2, RUNX3, RYBP, S100A9, S1PR4, SACK1H, SAFB, SAFB2, SAMHD1, SAMSN1, SAP130, SAP30, SAP30BP, SAP30L, SART1, SART3, SASH1, SASH3, SATB1, SATB2, SAXO6, SBNO1, SCAF1, SCAF11, SCAMP3, SCAP, SCLY, SCML2, SCRIB, SDAD1, SDCCAG8, SEC16A, SEC22B, SEC31A, SEC61B, SELPLG, SEMA4B, SENP1, SENP2, SENP3, SENP6, SENP7, SERBP1, SERINC1, SET, SETD1A, SETD1B, SETD2, SETD5, SETMAR, SETX, SF1, SF3A1, SF3B1, SF3B2, SFSWAP, SFT2D1, SFT2D2, SGPP1, SGTA, SH2B1, SH2B3, SH2D3C, SH3BP1, SH3BP2, SH3BP5L, SH3GL1, SH3KBP1, SHANK3, SHC1, SIK3, SIMC1, SIN3A, SIPA1, SIPA1L1, SIRT6, SKA3, SKI, SKIC2, SKP1, SLA, SLAIN2, SLBP, SLC12A6, SLC16A1, SLC16A7, SLC17A5, SLC19A1, SLC20A1, SLC20A2, SLC23A2, SLC25A46, SLC26A2, SLC2A1, SLC33A1, SLC35A5, SLC35H1, SLC38A1, SLC39A7, SLC43A1, SLC43A3, SLC4A1, SLC4A1AP, SLC4A7, SLC9A1, SLF2, SLIRP, SLK, SLTM, SLU7, SLX4, SMARCA2, SMARCA4, SMARCA5, SMARCAD1, SMARCAL1, SMARCC1, SMARCC2, SMC4, SMC5, SMCR8, SMG1, SMG6, SMG9, SMIM1, SMN1, SMPD4, SNAP23, SNAPIN, SND1, SNIP1, SNRNP200, SNRNP70, SNRPA1, SNTB1, SNW1, SNX1, SNX17, SNX2, SNX20, SNX3, SNX9, SON, SORBS3, SOS2, SP1, SP100, SP110, SP3, SPAG9, SPATA2L, SPEN, SPINDOC, SPN, SPRY2, SPTAN1, SPTBN1, SQSTM1, SRC, SRCAP, SRGAP2, SRP72, SRPK2, SRRM1, SRRM2, SRRT, SRSF1, SRSF10, SRSF11, SRSF2, SRSF3, SRSF4, SRSF5, SRSF6, SRSF7, SRSF9, SSB, SSBP3, SSBP4, SSH2, SSH3, SSR1, SSRP1, ST13, STAG1, STAG2, STARD3NL, STAT3, STAU2, STIM1, STIM2, STK10, STK11IP, STK24, STK26, STMN1, STRIP1, STT3B, STUB1, STX5, STX7, STXBP5, SUB1, SUCO, SUDS3, SUFU, SUGP2, SUMO1, SUN2, SUPT20H, SUPT5H, SUPT6H, SURF6, SUZ12, SVIL, SYAP1, SYK, SYMPK, SYNE1, SYNJ1, SYNRG, SZRD1, SZT2, TACC3, TAF1, TAF12, TAF3, TAF6, TAF7, TAF9, TAGAP, TAGLN2, TALDO1, TANK, TAOK1, TAOK3, TASOR, TASOR2, TATDN2, TBC1D1, TBC1D10B, TBC1D10C, TBC1D14, TBC1D15, TBC1D22A, TBC1D2B, TBC1D5, TBC1D9B, TCEA1, TCEAL3, TCERG1L, TCF12, TCF20, TCOF1, TCP1, TDRD12, TERF1, TERF2IP, TEX2, TFAM, TFEB, TFIP11, TGFB1I1, TGOLN2, THOC2, THOC5, THRAP3, THUMPD1, THYN1, TJAP1, TJP2, TK1, TLE3, TLE4, TLK2, TLN1, TLR6, TMBIM1, TMC8, TMCC1, TMCC2, TMEM123, TMEM154, TMEM179B, TMEM201, TMEM230, TMEM40, TMEM63A, TMEM94, TMPO, TMSB4X, TMX1, TNIK, TNRC18, TNRC6B, TNS3, TOB2, TOE1, TOM1, TOMM22, TOMM70, TOP1, TOP2A, TOP2B, TOPORS, TOR1AIP1, TOR4A, TOX4, TP53BP1, TP53I11, TPD52, TPD52L2, TPI1, TPR, TPX2, TRA2A, TRA2B, TRAF2, TRAFD1, TRAPPC10, TRAPPC14, TRERF1, TRIM22, TRIM24, TRIM25, TRIM28, TRIM33, TRIP10, TRIP11, TRIP12, TRMT1, TRPM2, TRPV2, TRRAP, TSC1, TSC2, TSC22D4, TSLIG2, TSNAX, TTC33, TTC7A, TTLL12, TUT7, TXLNA, U2AF1, U2AF2, U2SURP, UBA1, UBAC1, UBAP2L, UBE2J1, UBE2O, UBE4B, UBN1, UBR4, UBR5, UBTF, UBXN7, UCK1, UHRF1, UIMC1, ULK1, UNC13D, UNCX, UNG, UPF3B, URI1, USP10, USP11, USP14, USP15, USP20, USP24, USP34, USP39, USP4, USP8, UTP14A, UTP18, UTP3, VAMP3, VAMP8, VAPA, VASP, VAV2, VCP, VCPIP1, VDAC1, VGLL4, VIM, VIPAS39, VIRMA, VPS13B, VPS13C, VPS13D, VPS26B, VPS4B, VPS50, VRK3, VSIR, WAC, WAPL, WARS1, WAS, WASHC2C, WBP11, WDHD1, WDR13, WDR20, WDR24, WDR26, WDR33, WDR37, WDR4, WDR43, WDR44, WDR74, WDR77, WDTC1, WIPF1, WIPI2, WIZ, WNK1, WRAP53, WRNIP1, WWP2, XPO6, XRCC1, XRN1, XRN2, YBX1, YEATS2, YJU2, YJU2B, YTHDC1, YTHDC2, ZBTB21, ZBTB34, ZBTB44, ZBTB7A, ZC3H11A, ZC3H13, ZC3H14, ZC3H18, ZC3H4, ZC3HAV1, ZC3HC1, ZCCHC17, ZCCHC8, ZCRB1, ZDHHC5, ZEB2, ZFAND5, ZFC3H1, ZFP36, ZFP36L2, ZFP91, ZFR, ZFYVE19, ZFYVE26, ZMYM3, ZMYM4, ZMYND8, ZNF106, ZNF148, ZNF174, ZNF185, ZNF217, ZNF22, ZNF276, ZNF316, ZNF318, ZNF326, ZNF362, ZNF446, ZNF521, ZNF592, ZNF609, ZNF618, ZNF622, ZNF638, ZNF654, ZNF687, ZNF740, ZNF768, ZNF800, ZNHIT6, ZNRF2, ZRANB2, ZYX, ZZEF1, ZZZ3

Column: aging-12-202361-s008.xlsx-29_regulated_proteins-Unnamed_25
Caption: of them being upregulated and 11 downregulated for the elderly low-risk patients (Figure 2A, **Supplementary File 1**)
Genes (29): ALDH2, APTX, ASPH, BAG2, CAAP1, CAP1, CDC27, CHD2, CLC, COX6A1, GIT1, HACD4, KIFBP, MARS2, MOB4, NENF, NME3, NUMB, NXT2, PDF, PDP1, POLB, PTDSS1, RIOX2, RPS6KA4, SKAP2, STX7, UFSP2, WARS2

Column: aging-12-202361-s010.xlsx-205_regulated_proteins-Unnamed_40
Caption: and 123 were downregulated in high-risk relative to low-risk patients (Supplementary Figure 1A and **Supplementary File 3**)
Genes (203): ACAA2, ACADS, ACADVL, ACOT7, ACOX1, ACSS1, ACTN1, ACTR8, ADAM10, AFG1L, AGA, ALDH2, ALDH3B1, AMPD2, ANXA1, ARL3, ARMC10, ARPC1A, ARPC5L, ARSA, ARSB, ASAH1, ASF1B, ATP6V0A2, ATRIP, BAG2, BCL2, C1QBP, CA5B, CALR, CCDC6, CCDC93, CD59, CD74, CFD, CFP, CHD1, CLASP1, CLEC11A, CLEC12A, COLGALT1, COMT, COPG2, COQ3, COQ5, CORO1C, CPD, CPNE3, CPQ, CSRP1, CST3, DAGLB, DBN1, DENND10, DHODH, DHRS1, DHX40, DIMT1, DOCK2, DSCC1, DSTN, DTD1, ECI1, EDEM3, ELMO1, ELMOD2, EML4, ERLIN1, ESYT1, FHL1, FKBP4, FYB1, GOLIM4, GON4L, GPHN, GSTK1, GSTM3, GUSB, H1-0, H2AC21, HBM, HCCS, HIBCH, HLA-DRB1, HSPB1, IDUA, ILK, INF2, KDM5A, LAGE3, LAMP1, LAMP2, LGALS8, LMNA, LMNB1, LNPEP, LPCAT2, LRRC8D, LSP1, LY75, LYRM7, MAPKAP1, MBLAC2, METTL1, MGAT1, MGST1, MIB1, MOGS, MPDU1, MPO, MSH3, MT-ATP8, MYDGF, NAA16, NADK2, NAP1L1, NBAS, NBEAL2, NCKIPSD, NIPSNAP2, NISCH, NMNAT1, NOL12, NQO2, NRDC, NSMCE3, NT5C2, OARD1, OSBPL5, PAICS, PARVB, PHGDH, PI4KB, PLD3, PLOD3, PNKD, PPP2R2A, PPP4R3B, PRDX1, PRPS1, PRSS57, PTK2B, PTPN7, RAB27B, RAB37, RABGAP1L, RAD23B, RAD50, RCN1, RDX, RNF13, RPS19BP1, RRM2, RRM2B, RSU1, SCCPDH, SCFD2, SLC16A1, SLC25A24, SLC25A35, SLC25A40, SLC27A2, SLC30A6, SLC75A1, SPG21, SPNS1, STEAP3, STK11IP, STK24, STK3, STK38L, STX18, SUMF2, TBXAS1, TESC, TLR9, TMEM120A, TMEM14C, TMEM43, TMT1A, TNIK, TPD52, TPM4, TPP1, TRIM4, TSPAN14, TUBA1B, TUBA1C, TUBA4A, TUBB2B, UFSP2, VAV1, VCL, VDAC1, VPS26C, VPS35L, VWF, XPC, XPO6, YARS1, ZFAND1, ZMAT2, ZNF800
